Paper: PMC11071312 (part 2 of 2)
Source: Rummagene, which extracts columns of genes from supplementary tables. Genes are given as human symbols even where the study used another organism, and not in the table's order.

Column: media-4.xlsx-PA-A3SS-geneSymbol
Genes (54): AARS1, ACBD5, ADAMTSL5, APTX, ARFGAP2, C21orf58, CA14, CASP8, CATSPER2, CCDC24, CCDC82, CYP3A5, DENND5A, DNAAF3, ERCC8, FBRSL1, FLT3LG, GBGT1, JMJD6, KIAA1328, MRPL9, NDUFA3, NHLRC4, NPEPPS, NPHP4, NPRL2, OPTN, PFDN5, PLXNB1, PTTG1, QARS1, SCAF8, SIGLEC6, SLC25A37, SLC29A1, SLC35A5, SMIM19, SPAG7, SPG7, ST3GAL5, STK36, STRA6, SUPT20H, TBCEL, TCEA1, TCTN1, TM7SF2, TRIM16, TSPAN17, WDR90, ZNF140, ZNF346, ZNF619, ZNF653

Column: media-4.xlsx-PA-A5SS-geneSymbol
Genes (39): ACBD4, ACSF2, ANKRD49, ASIC1, CA14, CEP104, CLCC1, CPEB2, DENND5A, GSS, HECTD4, HM13, KCTD9, LRRC75B, MECR, MISFA, NAT9, NBPF3, NFIB, NPRL2, PARD3, PAX6, PFDN5, POLG2, PTPRU, RBMS2, RCC1, SLC25A37, SPACA6, SPEG, STAT2, STING1, TEAD4, TMBIM4, TYROBP, UBE2V1, VEZT, ZC3H11A, ZNF761

Column: media-4.xlsx-PA-MXE-geneSymbol
Genes (30): ACADM, AGAP1, BCAS1, CFAP44, CLDN15, DDX10, EPB41L1, FBXL20, GRAMD1A, HSD11B1L, ICE2, MICAL2, PGAP2, PHF11, PHF3, PMS2, POMT1, PPOX, RHCE, RNF111, SPATS2, STON2, SYNCRIP, TBC1D5, TSC1, TXNDC11, UBXN2B, UNKL, YAF2, ZNF133

Column: media-4.xlsx-PA-RI-geneSymbol
Genes (36): AMT, ARL16, BRF1, C1QTNF9B, CLCN2, DENND6B, DGKA, DISP1, FAAH, GMPPA, GOLGA8B, HEY1, IQCK, IRAG2, LAS1L, MST1, MTMR2, NUP62, PHLDB1, PINK1, PLK3, PML, PPIG, PSME2, RAB26, RFNG, RREB1, SEC13, SHFL, SLC37A4, SLC38A7, SPSB3, TTC14, UBE2V1, WDR45, ZNF181

Column: media-4.xlsx-PA-SE-Unnamed_2
Genes (339): ABCB8, ABHD16A, ACAD8, ACAD9, ACADM, ACBD4, ACO2, ACSF2, ACVR1, ADA, ADAMTSL4, ADGRV1, ADPGK, ADSL, AGTPBP1, AGTRAP, ALG13, AMMECR1L, AMN1, ANK3, ANKMY1, ANKS3, ANPEP, APTX, ARHGEF25, ARL13B, ARL15, ARL4A, ASIC4, ATG13, ATP9B, B4GALNT1, BACH2, BICD1, BPGM, BRSK1, BUD23, C19orf44, C1orf159, C1orf50, C2orf92, CAPN12, CAPN7, CCDC125, CCDC138, CCDC82, CCT6B, CCT7, CD47, CDC25C, CDKL3, CDPF1, CEP57L1, CEP83, CERS4, CES3, CHD3, CIT, CKAP5, CLCC1, CLN5, CNOT2, COP1, CPEB1, CPSF7, CREM, CRTC1, CSAD, CSF1, CTBS, CTNND1, CUL9, CYB5R5, CYLD, D2HGDH, DAPK2, DCUN1D2, DDB2, DDHD1, DECR1, DEDD, DENND5A, DENND6B, DEPDC4, DEPDC5, DET1, DHTKD1, DHX35, DMTF1, DMTN, DNAH8, DNHD1, DYNLL1, EBAG9, EFHC1, EIF4A2, EIPR1, ELOVL5, EOGT, EPB41, EPB41L5, ERCC2, ERCC6, ERGIC1, ESRRB, EXO5, FAM114A2, FAM228B, FAM47E, FAR2, FASTKD4, FRS2, FYB1, G3BP2, GALNT6, GALT, GBGT1, GGA1, GGT1, GLB1, GLCCI1, GON4L, GSTM3, GSTO2, GTF3C3, HDAC10, HDHD5, HFM1, HMG20B, HSD11B1L, HYCC2, ICE2, IGSF1, IL15RA, IL4R, IMMP1L, INTS11, IRAG2, IST1, ITPR1, KATNIP, KAZALD1, KDM1B, KIF9, KLC1, KLHL13, LMO2, LSM14B, LYPLA1, LYRM1, LYRM7, MACC1, MANBA, MBD5, MCM9, MDK, MECR, METTL3, METTL8, MFSD2B, MICAL2, MICU1, MIMS1, MISO1, MMP24OS, MOCOS, MOGS, MORN3, MPDU1, MPHOSPH9, MROH6, MROH8, MRPL55, MST1R, MTCL1, MTIF3, MTMR2, MTRR, MVD, MXD3, NAA80, NAV1, NDUFA3, NDUFC1, NELFA, NHLRC3, NPHP4, NR2C1, NTAQ1, NUCKS1, NUDT13, NUP54, OBSCN, PABIR3, PACRGL, PALB2, PBXIP1, PDCD10, PGAP2, PHC1, PIERCE1, PIF1, PIGG, PIGN, PIP4K2C, PKIB, PLAC1, PLCB2, PLXNB1, PMF1-BGLAP, POGZ, POLB, POLK, POLL, POLR1B, POLR2J3, POMT2, PPFIBP1, PPID, PPOX, PPP6R3, PRELID3A, PRMT2, PROCA1, PRPSAP2, PRR14, PRRG1, PSME3IP1, PSPH, PTCH1, PTK2, PYCR2, PYROXD2, QRICH2, QTGAL, RAD50, RANBP3, RBX1, RDM1, REXO2, RGS20, RHOH, RNF181, RNF182, RPS6KC1, RSRC2, RUSC1, SAE1, SEC31B, SEMA4C, SEMA6B, SEPTIN2, SERAC1, SERPINB6, SH3GL3, SIGLEC6, SIRT2, SLC12A9, SLC22A4, SLC25A19, SLC25A35, SLC26A6, SLC38A10, SLC43A3, SLC7A6, SLC9A8, SMARCA4, SMYD3, SNX13, SNX25, SP8, SPART, SPATS2, SPDL1, SPEG, SRCAP, SRRM1, STARD3NL, STAT2, STAT5A, STK38L, SUGP2, SWI5, TBC1D22A, TBCEL, TECR, TEX15, TFPI, TMCC1, TMEM116, TMEM126A, TMEM129, TMEM161B, TMEM87B, TNK2, TP73, TPM3, TPST2, TRIM16, TRIQK, TRMT10B, TRMT2B, TSNARE1, TUBD1, TULP4, U2AF1L4, UBE2D2, UBE2V1, UMAD1, UQCC1, USP37, VCPKMT, VPS13B, WASHC3, WDPCP, WDR20, WDR27, WDR45B, WDR90, ZBTB35, ZC3H11A, ZDHHC20, ZGRF1, ZKSCAN3, ZNF107, ZNF133, ZNF16, ZNF195, ZNF320, ZNF346, ZNF417, ZNF44, ZNF544, ZNF546, ZNF678, ZNF695, ZNF718, ZNF782, ZZZ3

Column: media-4.xlsx-SF3B1-A3SS-geneSymbol
Genes (50): ABCA13, ANKS6, APTX, ATRX, ATXN2L, BBIP1, BTNL9, C2CD2L, CEP20, CEP97, CLCN6, CYB5R5, DMXL2, DNAAF3, EGFL7, EPN2, FES, ICE2, IGHMBP2, JMJD7-PLA2G4B, KIAA1328, LBHD1, MAMDC4, MECP2, MFSD8, MTHFR, MUC1, MYO19, NTRK1, NUDT17, PATZ1, PPIP5K1, SEC31B, SH3BP2, SHFL, SHKBP1, SIK3, SKIC8, SLC2A11, SLC35A5, SLC38A6, ST3GAL5, TBCEL, TCF4, TIRAP, TMCO6, TMEM132A, TRMU, UBE2F, ZNF410

Column: media-4.xlsx-SF3B1-A5SS-geneSymbol
Genes (50): ATG4C, BUD23, C1orf162, C2orf92, CCDC57, CHD1L, CLCC1, COPS5, CYP2D7, DET1, DNAAF3, DPH1, DSN1, ERCC3, FIGNL1, FTCD, GOLGB1, HEATR6, HOOK2, HP1BP3, HSD11B1L, HTT, IDH3G, IFI6, INPP5B, INTS8, IWS1, KAT6B, LMBRD1, MCCC2, METTL4, MIER1, NECAP1, PAEP, PAX6, PCSK4, PIGV, PSEN2, PTOV1, ROBO3, SLC25A19, SPIN3, STAT2, STING1, TMBIM6, TMEM254, TRRAP, VEZT, WTAP, ZMYM5

Column: media-4.xlsx-SF3B1-MXE-geneSymbol
Genes (33): ACER3, ACO2, ADNP, ANXA2, BACH2, CALN1, COLEC11, CTSB, DAB2, DENND5B, ENTPD6, FNIP1, GSDMB, HMGN1, LRRFIP1, MFSD8, MTERF4, NMNAT1, NR2C2, PABPN1L, PLIN5, RBPJ, SAMD11, SEPTIN2, SLAMF7, SPTLC1, SUCLA2, TBCEL, UBXN11, UNKL, XPNPEP3, ZNF521, ZNF573

Column: media-4.xlsx-SF3B1-RI-geneSymbol
Genes (67): ADGRE2, ANO9, AP1G2, ASTN2, ATAT1, BCKDK, CCDC17, CCDC78, CDK16, CDK20, CIRBP, CRACR2B, CTSZ, CYB5R5, DENND5A, ETV1, FES, GMPPA, HARS2, HNRNPA3, IZUMO4, KAT6B, L3MBTL1, LARGE2, LIN37, LLGL1, MANSC1, MAPK15, MED13L, MICALL2, MTMR2, MTO1, NBPF26, P2RX1, P2RX6, PAX6, PCYT1A, PINK1, PLEKHN1, PTGR2, PTPRN, RABGGTA, RAD52, RBM8A, REC8, RHPN1, RPAIN, RPLP0, RPS6KB2, SCART1, SEC31B, SHFL, SKP2, SLC3A2, SPSB3, STAB1, STAT3, SUN1, TFG, TIMCC, TNS2, TSNAXIP1, TTC14, VPS53, ZC3H14, ZNF653, ZNF662

Column: media-4.xlsx-SF3B1-SE-geneSymbol
Genes (428): ACER3, ACTR6, ADAM22, ADARB1, ADNP, AFMID, AHRR, ALG13, ALS2, AMMECR1L, ANK3, ANKDD1A, ANKRD10, ANKRD11, ANKRD26, APOLD1, ARFGAP1, ARFIP1, ARL1, ARL13B, ARL4A, ATG13, ATG9A, ATP6V1H, ATP7A, ATP9B, BACH2, BANP, BCL2L13, BECN1, BEND7, BICRA, BRD8, BTBD9, BTNL9, C11orf65, C1D, C22orf39, C2orf92, CA1, CAPN12, CARD19, CARD8, CCDC15, CCDC88B, CCDC91, CCP110, CD22, CDC25C, CDK19, CDK4, CELF1, CEP20, CEP85L, CERS2, CES2, CFDP1, CIB1, CKAP5, CLCN2, CLDND1, CLN6, CLNS1A, CLTA, COL25A1, COL6A3, COMMD4, CORO1B, CPAP, CPEB1, CPNE7, CRYZ, CSRNP2, CTSB, CTTN, CYLD, DCT, DCUN1D2, DDR1, DDX19B, DECR2, DENND1B, DEPDC4, DHRS11, DKC1, DMAC2L, DMXL1, DNAJC22, DNASE1, DNHD1, DPP8, DRAM1, DRC12, DRC8, DTYMK, DYNLL1, DZIP1L, EEF1D, EGFL7, EHBP1L1, ELF2, ENOSF1, ENTPD6, EOLA2, EPB41L1, ERICH1, FAHD2A, FAM110A, FAM114A2, FAM86B1, FAM86B2, FBXL4, FKBP10, FLAD1, FMNL3, FTH1, G3BP2, GABBR1, GATM, GIGYF2, GLB1L, GLYCTK, GNE, GNMT, GPHRA, GPR137, GPR161, GRB10, GRHPR, GRIPAP1, GSDMB, GSTCD, GSTO2, GTF2IRD2B, GTF3C3, HACD1, HACD3, HAGH, HDAC11, HDHD5, HMGN1, HMGN2, HPCAL1, HPS5, HSD11B1L, HYCC1, IDNK, IDUA, IGF2BP3, IL12RB2, IL15, IL17RC, IMMP1L, INF2, INO80E, INTS11, IQSEC2, IRF3, ITPR1, ITSN1, JMJD7-PLA2G4B, KAT2B, KDM1A, KDM2A, KLHL24, KLRF1, KRABD3, LCMT1, LCOR, LMNTD2, LMO2, LNPK, LRGUK, LRP6, LRR1, LRRC69, LRRFIP1, LRTOMT, LST1, LYRM1, MACC1, MAK, MAMDC4, MAPK14, MATCAP1, MATN1, MATR3, MBOAT2, MCM8, MCRIP2, MECR, MED15, MEIOB, METTL16, METTL25B, METTL26, MFGE8, MFSD8, MGME1, MGRN1, MIOS, MIS12, MLLT10, MPZL1, MROH6, MRPL55, MRPL9, MRPS35, MSH5, MTERF4, MTRR, MXI1, N4BP1, NAB1, NAPB, NBPF9, NCOA1, NCOA7, NDUFAF6, NDUFS4, NEXN, NIPA2, NQO2, NSD2, NSMCE1, NSMCE4A, NSRP1, NT5C2, NT5DC4, NUDT7, NUP214, OBSCN, OGFOD3, PAFAH2, PARPBP, PAX6, PCED1A, PCNX4, PDE8A, PDPK1, PFKP, PGAP2, PIERCE1, PIGO, PIGQ, PIGT, PLA2G6, PLAGL1, PLPP1, PNPLA6, POFUT2, POGZ, POLG, POLL, POMT2, POU6F1, PPFIA1, PPID, PPOX, PPP1R3E, PPP6R2, PRDM2, PROCA1, PRRG1, PRSS21, PRSS36, PRUNE1, PSMB7, PSME3IP1, PTCH1, PTPA, PTPN12, PUF60, RAB28, RAB3A, RAB9A, RABEPK, RACGAP1, RAD52, RASIP1, RBM4, RBM42, RBPJ, RCSD1, RGS5, RHD, RHEB, RHOH, RINT1, RMDN1, RMP64, RNF114, RNF121, RNF17, RNF216, RNF32, RPLP0, RPS6KA3, RPS6KB2, RTN2, RTRAF, RWDD3, RYR1, SARS2, SCARB1, SEPTIN2, SERPINB6, SETD2, SH3BP5L, SHOX2, SIN3A, SIRT3, SIRT5, SLAMF7, SLC13A3, SLC25A19, SLC25A39, SLC27A1, SLC27A5, SLC35A5, SLC35F6, SLC35G1, SLC9A5, SLC9B1, SLCO2B1, SMUG1, SMYD3, SNUPN, SPECC1, SPEG, SPOP, SS18, SS18L1, ST6GAL1, ST7, STAG2, STARD3NL, STAT2, STRA6, SUOX, TAF15, TAF1D, TANK, TBC1D2, TBL1XR1, TFPI, THUMPD2, TIPIN, TMBIM4, TMBIM6, TMC6, TMCC1, TMEM134, TMEM14B, TMEM14C, TMEM218, TMEM260, TMEM91, TNFSF13B, TNRC6A, TRA2B, TRAPPC13, TRIQK, TSEN15, TSPAN5, TSPOAP1, TUFT1, TVP23B, TVP23C-CDRT4, UBE2W, UBXN11, UPF3A, USP16, USP21, USP37, UTP25, VEZT, VWA1, WDR4, WDR55, WDR59, WDR64, WDSUB1, XPNPEP3, XRRA1, YAF2, YIPF6, YWHAH, YY1AP1, ZBTB25, ZC3H11A, ZDHHC24, ZFX, ZMIZ2, ZMYM1, ZMYM5, ZNF124, ZNF148, ZNF213, ZNF250, ZNF254, ZNF26, ZNF266, ZNF283, ZNF300, ZNF320, ZNF322, ZNF331, ZNF334, ZNF345, ZNF347, ZNF420, ZNF426, ZNF43, ZNF44, ZNF528, ZNF559-ZNF177, ZNF568, ZNF573, ZNF584, ZNF711, ZNF75D, ZNF772, ZNF875, ZNG1A, ZSCAN12, ZSWIM5, ZYG11A

Column: media-4.xlsx-SRSF2-A3SS-geneSymbol
Genes (51): AHDC1, AKAP8L, ANKHD1-EIF4EBP3, APEX1, ARHGAP25, ATG16L2, BEND7, C1RL, C1orf162, CCDC181, CEP131, CNKSR1, CNTROB, CORO6, CTSF, CUEDC1, DGKA, DNAAF3, DNASE1, GALT, GIGYF2, HDAC8, HTD2, IFITM1, ITFG2, KIF20B, MRPL9, MSH5, NAB1, NPHP4, P4HA2, PAM, PATZ1, PBRM1, PHF8, PLAGL1, QARS1, RACGAP1, RAD52, RBM23, RIN1, SETD4, SHFL, SZT2, TBCE, TMEM263, TNIP1, UBAP2L, ZNF180, ZNF345, ZNF557

Column: media-4.xlsx-SRSF2-A5SS-geneSymbol
Genes (48): ABCD4, ACSM1, AKTIP, ALG5, ALPK1, ASH1L, C18orf54, CAB39, CENPK, CHRNA10, CYP2D7, DBNL, DGKA, DNAAF3, DNMT1, DPH1, FKRP, GMPPB, HARS2, HDLBP, IDH3G, IWS1, MLXIPL, NADSYN1, NBPF26, NNT, NUP35, PARP14, PDE4DIP, POLI, POMT1, RSRP1, RWDD2B, SCART1, SLC38A9, SPIN3, STARD5, TEAD4, TEX9, TMEM161B, TMEM9, TSLIG1, YJU2B, ZHX3, ZMYM5, ZNF180, ZNF34, ZSCAN26

Column: media-4.xlsx-SRSF2-MXE-geneSymbol
Genes (30): ADSL, ALG8, BBOF1, BCAS3, CCDC136, CDKL3, CFAP119, CR1L, FTCD, GLS, HFE, HPSE, IGHMBP2, IMMP1L, MARK3, MED17, MRNIP, NEO1, NFYC, PABPN1L, PCSK4, PLEKHA4, PRKN, RHOT1, SLMAP, SMOC2, SPINT1, TMC7, TOP6BL, ZGRF1

Column: media-4.xlsx-SRSF2-RI-geneSymbol
Genes (58): ADSL, AEBP1, ALG5, ATOSB, CAMKV, CAPN10, CENPT, CLIC3, CLN3, DDX5, DENND4B, DGKA, DNAJC11, DNASE1, EFHC1, FCSK, FES, GALT, GAS2L1, GRB7, HAX1, HDLBP, HNRNPA3, HTRA2, IFT140, IFT80, KAT8, KDM6A, MAP4K2, MCF2L2, MLXIPL, MST1, MTMR2, MUTYH, MYO1F, NNT, NPEPL1, NUP62, PNPO, RAD52, RASGRP4, RBCK1, RINL, RPS6KB2, SCART1, SELENOP, SEMA3B, SF3B1, SHFL, SKP2, SLC9A6, SPEG, SPSB3, STRIP1, TOPBP1, TPP1, TSPAN31, TTC14

Column: media-4.xlsx-SRSF2-SE-geneSymbol
Genes (321): ABCC4, ACO2, ACSM1, ACTMAP, ACYP1, ADARB1, ADSL, AGFG2, AHDC1, AKAP8, AMMECR1L, ANAPC5, ANKMY1, ARIH2, ARL4A, ARMC6, ARMCX5, ARPP19, ASB3, ASIC4, ATAD3A, ATG13, ATP11B, ATP6V1D, AUP1, AURKB, BCL2L13, BIVM, BRCA2, BRD9, BTNL9, C1orf174, CAPN10, CAPN15, CARD8, CARHSP1, CCDC107, CCDC125, CCDC136, CCDC90B, CCDC91, CCM2, CCT7, CD320, CD53, CD59, CDK20, CEBPZOS, CENPS-CORT, CEP57L1, CERS4, CETN3, CFAP119, CHRD, CLDND1, CLEC2D, CLHC1, CMC1, CNTNAP3B, COMMD9, COP1, CR1L, CRACR2A, CRB2, CSF2RB, CSGALNACT2, CSMD1, CTDSPL2, CTSH, CUL9, CYBB, CYBC1, D2HGDH, DAG1, DCBLD1, DCP1A, DCTD, DDX46, DECR1, DENND6B, DEPDC1, DERL2, DGKA, DGLUCY, DHRS9, DISP1, DNAJC6, DNMT1, DOCK8, EARS2, EFEMP1, EGF, EGLN2, EIF3H, ELK3, EMID1, ENC1, ENTPD6, EPN2, ERC1, ESS2, FANCA, FASTKD1, FDPS, FER, FGGY, FIG4, FLOT1, FOXM1, FSD1L, FUT8, GABBR1, GALNT11, GALNT6, GANC, GAS6, GBA1, GMPPB, GPSM2, GRAMD1A, GRB10, GTF2H2, GTPBP10, GYPB, HBS1L, HESX1, HEXIM2, HFM1, HGS, HPS4, HSD11B1L, HSF4, IDUA, IFI27L1, IFT56, IGHMBP2, IL16, IMMP1L, INO80E, INPP5K, IQSEC2, IQUB, IRF1, ITGB1, ITPR2, KBTBD3, KCTD20, KLC1, LARP1B, LCORL, LHX6, LMNTD2, LRRC14, LRRFIP2, LTBP1, LTK, MAPK6, MAPKAP1, MAPT, MATR3, MDK, MEF2C, MIGA1, MISO1, MNMIP1, MOB4, MOK, MPDZ, MPV17, MTERF4, MVB12A, NAA20, NAA80, NADSYN1, NAXD, NDC1, NDUFAF6, NEDD1, NKIRAS2, NOD1, NPHP3, NR2C2, NT5DC4, NUP214, NUP54, NUP62, OGDHL, OLA1, PARPBP, PCCB, PCSK4, PCSK6, PDCD5, PEX7, PGAP2, PGF, PIGA, PLEKHA4, PLOD2, PLS1, POLG, POLQ, POMT2, PPOX, PPRC1, PRRG1, PSME3IP1, PTPN12, PUM2, PWP1, RABEPK, RACGAP1, RAD17, RAP1B, RARA, RASGRP2, RBM23, RBM25, RC3H2, REDIC1, RHBDD1, RHBDD3, RHBDF2, RHBDL1, RHD, RHOH, RHOT1, RIBC1, RPS6KB2, RRP1, RUFY2, RWDD3, S100A13, SCAF8, SCART1, SECISBP2, SENP3, SEPTIN9, SETX, SH3PXD2A, SHF, SIMC1, SLC27A1, SLC33A1, SLC38A9, SLC66A2, SLC6A9, SLCO1A2, SMC4, SMURF1, SNX21, SORBS1, SPATA20, SPATS2, SPG11, SPG21, SPIN1, SPTAN1, SRPK2, STAG1, STARD5, TAF1D, TANK, TARS3, TBC1D5, TBC1D7, TBL1XR1, TBXAS1, TCF20, TCF4, TDP1, TEPSIN, TFPI, THAP6, TJP1, TMBIM6, TMCC1, TMEM116, TMEM218, TMEM263, TMEM44, TRIM16, TRIP6, TRPS1, TSLIG1, TSPAN32, TTC3, TYSND1, UBE3A, USE1, UTP6, UVSSA, UXS1, VAV1, WDR31, WDR53, WIPF1, WWP2, XRN2, YAF2, YPEL5, ZCCHC8, ZFAND1, ZFAND4, ZFAND6, ZFPM1, ZMYM2, ZMYM5, ZMYM6, ZNF133, ZNF18, ZNF195, ZNF320, ZNF521, ZNF592, ZNF613, ZNF620, ZNF626, ZNF708, ZNF724, ZNF75D

Column: media-6.xlsx-Sheet1-Proteins
Genes (163): ABCB10, ABCB8, ACAA1, ACADM, ACAT1, ACLY, ACO2, ACOT7, AHCYL1, AIFM1, AK2, ALDH18A1, ALDH2, ALDH5A1, ARMC10, ATP5F1A, ATP5F1B, ATP5F1D, ATP5IF1, ATP5PB, ATP5PD, ATP5PO, BAX, BCL2L13, BID, C1QBP, CASP3, CAT, CHCHD3, CHCHD4, CHCHD5, COASY, COMTD1, COX7C, CRYZ, CS, DAP3, DECR1, DNA2, DTYMK, ECI2, ETHE1, FASN, FASTKD2, FASTKD5, FDPS, FDXR, FECH, FLAD1, GRHPR, GRPEL1, GRSF1, GSR, GSTK1, HADH, HARS2, HIBCH, HINT1, HTRA2, IDE, IDH2, IDH3G, IDI1, KARS1, LAP3, LARS2, LETM1, LIG3, LONP1, MCL1, ME2, MGST1, MICU2, MIMS2, MIPEP, MPV17L2, MRPL1, MRPL11, MRPL13, MRPL17, MRPL21, MRPL22, MRPL23, MRPL28, MRPL3, MRPL37, MRPL39, MRPL4, MRPL41, MRPL44, MRPL45, MRPL47, MRPL49, MRPL9, MT-ATP6, MT-CO2, MTERF3, MTFR1L, MTHFD1L, NAXE, NDUFA6, NDUFB11, NDUFS1, NDUFS5, NDUFV1, NDUFV2, NFS1, NIT2, NME3, NRDC, OCIAD1, OXA1L, OXCT1, OXSM, PAICS, PARK7, PC, PCK2, PDHB, PEX11B, PLD6, PNPO, PPA2, PPOX, PRDX2, PTPMT1, PUS1, QDPR, QRSL1, REXO2, RHOT2, SAMM50, SDHA, SDHB, SIRT3, SLC25A1, SLC25A10, SLC25A12, SLC25A21, SLC25A4, SLC25A40, SNAP29, SND1, SOD1, SPR, SSBP1, STOM, SUCLA2, THG1L, TIMM13, TIMM8A, TIMM8B, TIMMDC1, TMEM126A, TOMM70, TRMT10C, TRNT1, TXNRD1, TXNRD2, UQCRC2, UQCRFS1, YARS2, YRDC
